Paper: PMC8531944
Gene lists read by software from the paper's tables and supplementary files (Rummagene). Names were converted to human gene symbols, whatever the organism studied; row order is not kept.

Column: mmc1.docx-1-Gene_name
Caption: on individual characteristics, such as age and sex, and clinical characteristics, is presented in **Supplementary Table 1**  Supplementary Tables 1 and 2
Genes (93): AKT1 BCL10 BCL2 BCL3 BIRC5 BTRC CARD10 CARD14 CCL2 CCL20 CD40 CD83 CHUK CREB1 CREBBP CSF1 CSF2 CSF3 CXCL1 CXCL8 EDARADD ENPP2 FADD FASLG ICAM1 IER3 IKBKB IKBKG IL10 IL12A IL12B IL1A IL1B IL1R1 IL2 IL2RA IL6 IRAK1 IRAK1BP1 IRAK2 LTA LTBR MALT1 MAP3K1 MAP3K14 MAP3K7 MYC MYD88 NFKB1 NFKB2 NFKBIA NFKBIB NFKBIE NKIRAS1 NKIRAS2 NOS2 PTAFR PTGES PTGS2 REL RELA RELB RIPK1 RPLP0 SELE STAT1 TAB1 TBK1 TLR1 TLR2 TLR3 TLR4 TLR6 TLR7 TLR8 TLR9 TNF TNFAIP3 TNFRSF10A TNFRSF10B TNFRSF11A TNFRSF1A TNFSF11 TNFSF15 TRADD TRAF1 TRAF2 TRAF3 TRAF4 TRAF5 VCAM1 ZFP36 ZNF675
